Paper: PMC11833718
Source: Rummagene, which extracts columns of genes from supplementary tables. Genes are given as human symbols even where the study used another organism, and not in the table's order.

Column: pt4c00479_si_002.xls-Sheet0-ID
Genes (1177): LAMC1, RLIG1, CYB5R3, KBTBD6, SLC7A14, PHF6, WWTR1, ITPR3, EIF4A2, SPNS1, PEG10, NEK6, MBLAC2, AIFM2, MB21D2, RPL39, LRRTM2, GALNT13, ATN1, DES, POP1, ETNK1, ABHD6, TIMM9, COX7A2, TTC5, FAM169A, WDR7, CRACR2B, RPL21, SMTNL1, MTMR4, SLC16A7, MLLT11, MMRN2, NLGN1, BLZF1, LRCH2, EFNB3, ATP5MK, NECAP1, SNX33, SELENON, INPPL1, TDRD10, NALCN, APOL6, ZNF451, IRAG1, SELENOI, FHL3, PBXIP1, RAB27B, ENTREP1, TRIM44, ATP1B1, UBE2F, CTR9, RUFY3, ARL6IP5, TCF7L2, HAPLN1, RASGRP1, NDST1, S100A16, TRIOBP, NCOA7, SH3KBP1, RNF2, HPRT1, NUDT21, VBP1, ICAM2, CCDC9B, OAS2, SLC25A46, ELAVL1, XPR1, ARAF, PCK1, GOLIM4, GFM2, RRP15, IFIH1, TMCC1, ACOT7, DDX6, POPDC3, AKR1C3, EPHA5, ATF2, IFITM3, BAG4, EIF3L, SMIM7, APC2, IGFBPL1, SUSD4, EIF1AX, SVIL, DHX58, CREB1, CYFIP2, SLC35F6, STK39, BCAT1, PCOLCE, TMEM265, SLC39A6, ANKRD50, CHGB, UNKL, NRIP1, UBE2D3, UBE2D1, LIF, FBXO28, PLK2, UPK3BL1, GASK1A, PPAT, TRIM23, SPAST, G3BP2, UBE2B, PAFAH1B1, CARTPT, ARAP3, IKZF5, MRPS23, AKR7A3, SHE, FBXW11, KLHL24, ZNF787, TNFSF13, MATCAP2, TMEM263, DNM3, AMD1, RAB2A, MDH1, MRPL3, HNRNPC, CRB2, PPP1R14B, BCL11B, ZNF84, LRRC8C, INAFM1, GATA2, SRSF7, CDK14, SLITRK4, ARHGEF17, WAC, PGRMC2, LRIG1, SLC2A13, VSIG10, MAPK6, FAM167A, POLH, EVC, RGL3, GPR180, SLFN12, HDAC7, TNFRSF10B, ZDHHC21, TRPC4, COL18A1, SLC12A4, RNF32, SULT4A1, IGSF10, EYA2, FKBP3, EMILIN1, WNK3, SLC4A10, TCN2, ZC3H15, PHF14, SMO, UBXN2B, MRPS17, TCF3, KRR1, ADK, ADGRD1, HSP90AB1, TRIM36, ADAM33, NDRG3, ASAH2, MFGE8, RAP1GDS1, HSPH1, PLPPR4, RSL24D1, RHBDD3, CAB39, HTR2C, PABPC1L2B, ACVRL1, ITGB5, ZNF654, TRIM32, PRODH, RBPMS, BEX3, LMNA, G2E3, PCNP, MAPK7, GABRA3, IFI6, HELZ2, PGAP4, C12orf75, RAD51C, GPR12, GUCY1A2, DTX3L, USP12, LAMB2, GRTP1, IL4R, RPL15, NCAPD2, LIN7A, THAP5, NFE2L1, NXPH1, SLC8A1, SYT16, XKR8, FSTL1, TLL2, YWHAG, PCDHGA11, RBBP5, PODNL1, HDAC2, ITGA5, GTPBP10, SYT4, NECAB1, VPS29, MROH5, BCL6B, SUMO2, STK32A, ZNF223, MMD, SEMA4B, ZDHHC23, CHIC1, PAMR1, CISD1, NETO1, TMEM183A, NES, ZNF837, SOD3, ARHGEF26, RAB34, MAP2, OSMR, PPP1R9A, GNB1, TMEM169, LRRC8B, ITGBL1, GALK2, TJP2, H4C5, MTSS2, RAMP3, NEUROD1, GREB1, ZNF101, IL17RC, TSKU, VCPIP1, ECE1, COL4A3, HSDL1, ATP5MJ, HAS1, IGFBP4, PITPNC1, METTL9, CAVIN1, ROM1, TCF7, GATAD2A, NECAP2, SNURF, NPTN, DCAF12L2, SLC5A6, WDR89, PARP12, OR2A1, NBPF9, COL1A1, C19orf18, PTPRO, SIRT4, CSNK1G3, CCDC7, NNMT, DDX60L, SLC51B, NRIP3, MRGPRF, SCN2A, RNF150, SULT1C3, TFE3, ARFGEF3, EXOSC3, TCEA3, TRAPPC6B, SLIT2, MSI2, HAPSTR1, BCAR3, FAM181B, UBE2QL1, SH3BP2, SH3PXD2B, ROCK1, CDH5, VEGFC, GSKIP, SLC26A5, ATL1, EIF1B, PPP3R1, CDC50A, KCTD16, NXPH2, H2AC25, PDE1A, FAH, BMP7, MTMR6, TRIM33, AKAIN1, ETV6, RAPGEF5, NAPG, ZDHHC12, ELMOD1, DNAJA4, TRIM47, ZNF529, LONRF2, B4GALT6, RNF213, PHKG1, OLA1, TICRR, GPR158, OXNAD1, SVIP, LGI4, PROCR, NEFL, TIPRL, RASA4, GLI2, TRIM56, EOGT, KLHL9, HMGCL, ITPKB, SHISA5, TPST2, ANO8, PDLIM7, XTBD1, ATP10A, EPSTI1, TNFRSF1A, CA5B, PGAP1, TMUB1, INA, PIGK, PRTG, NBAS, ATP5MG, UBR1, NECTIN2, CPT1A, KLF17, CDH13, DNAJB14, SPPL2B, SLCO4A1, ARL6IP6, EPHX2, SFXN5, MYH7, PLEKHB2, EIF4E, ZNF91, TSPAN13, PCDHB11, ARMH1, IGDCC4, POLR1D, HS6ST2, SLC4A8, ATP6V1H, HAUS7, DYNLL1, PTGER3, YKT6, PSORS1C1, DMGDH, YIPF5, NDUFA8, GSTM1, CAND1, PPM1E, CCDC27, UCHL1, POU2AF3, KCNJ6, HERC6, LUZP2, HAP1, PLCL2, ZNF395, TTYH1, HSPA12A, MTMR9, ATP6V1A, CHD9, MATR3, RARG, RAB11B, VAT1L, MX1, BEX1, MSRB3, PLEKHG2, HIGD1A, TOR4A, CEP78, PRKCI, SNAP25, HSPA4L, CAP2, TCP1, ANXA3, HPCAL4, FAM181A, UQCRH, ENC1, CCT6A, NFIC, MED22, NIBAN2, KIAA2013, EFEMP2, MRPL42, SYNC, DNAJA2, ARMC1, ZDBF2, SMOX, SYNE2, AFAP1L1, ITGB4, SUMO1, MYO1C, SLC60A2, SRARP, CP, ZNF483, NAP1L5, BEX5, BATF2, DEPP1, COL6A2, POLR2K, SCARF1, TRMT10C, PTTG1IP, ZNF649, AGPS, ZNF706, PFDN4, PLXNB2, MROH7, HOGA1, SERINC1, ARR3, RCHY1, CA10, NOS1, PSD3, CCT2, PODXL, SYNM, PPP1R13L, H4C12, ITGA6, RAB13, GAD2, GBP2, ANKRD17, ERBB2, SERAC1, EPCAM, CDC42SE2, MZT1, TIGD2, ARL14EP, CALB1, ACVR2A, RAB3B, ATE1, DOCK6, TRIM14, SNRPD3, EXOC6B, SP140, AGTRAP, PDLIM2, NEU3, SFTPD, EPDR1, FGF14, CALM2, TM2D3, OAS3, MAP3K6, PLEKHH2, DACH2, EIF3C, ARMCX2, TSPYL4, UBB, ROBO1, TMEM70, BTRC, SNRNP27, DLG2, ERBIN, ARL6, DYNC1I1, NEUROG2, UPB1, CCDC112, GUCY1B1, CSRNP3, PCDH19, GPC1, CSNK2A1, CD151, GPR157, USPL1, API5, AKAP11, PPP3CC, FGFR3, DMXL2, IFI44, LIMK2, LCN12, PLEKHA4, YWHAB, ATP8A1, PARP14, MORF4L2, ANKFY1, TCEAL5, FAM20B, CPSF6, EML3, CACUL1, CNOT12, CALN1, STAT3, UBQLN2, MLC1, RAB8B, INSRR, PACS1, PRSS12, CHMP6, PXDN, ITFG1, GPR83, SANBR, RASSF4, IPO7, ENTPD2, CLDN5, GJD3, SCOC, USP37, CDK17, TP53I13, SYNJ1, FAM133A, RANBP6, ANO3, TMEM35A, PLEC, ELOC, TRPM4, PON3, SLC35H1, NSMCE3, DNAJC6, SLC39A1, USP18, EGFL7, C8orf58, OR2A4, HSPA8, LMF2, ANK3, UBE2K, SERTM1, WIPF3, RPL31, ABRACL, SLC19A3, DGKB, HIC1, SMIM13, MEAF6, ZNF385A, PAK3, ZFAND3, IFI44L, CYP4F11, NBEAL2, RFK, APP, H4C4, YWHAH, ATP1B2, TGIF2, IFNLR1, COL25A1, SCARA3, ZNF304, STMN2, RNGTT, MMADHC, TBC1D9, MTHFSD, SCYL2, MYCT1, TMBIM1, FBLIM1, BMAL2, ATXN10, FGFRL1, AKR1B15, RAB9B, PKN3, RHOV, L3MBTL3, GABRB3, CYCS, PTPRK, TLCD2, CAMTA1, SAMTOR, TNMD, RTN4, HDAC9, RPL7, ZCCHC7, BEX2, ACTR2, NUP58, GLIPR1, SLC30A4, NAPEPLD, NOD1, DVL3, TSPYL1, CDC42EP3, GBP4, SLC38A3, CHRNA3, ACSS1, SPHKAP, BEND6, ZNF92, MSH2, CDH23, GLRX5, USP31, RBM11, RALGPS2, GNA12, CERT1, IGFBP7, LANCL1, OXSM, DNAJC12, DSC1, CISD2, BEX4, APOE, ATP1A3, WASF1, ABCE1, TMEM14A, BMERB1, OSGIN1, C1orf52, ECHDC2, BLOC1S6, RIT2, RASA4B, SPHK1, ZNF507, LEF1, CHST6, BTBD3, THAP8, BLOC1S2, VSTM2A, TRHR, CALM1, CAMKV, DDX60, IFI27, CBLL1, SLC25A40, NHERF2, MKKS, ZMYM2, ACTMAP, KLHL18, RBM38, CHP1, RPGR, PPP2CA, TEAD3, TOGARAM1, C1RL, TCAF1, PXDC1, CHM, HSF2, POLR2J2, MRPL50, KHDRBS1, C1QTNF8, ZFAND1, MEGF6, ASB7, SAMD12, OPA1, PTEN, RELCH, MACO1, PAPPA, CCSAP, DOK6, RBMX2, TFAM, MECOM, RBM12, FASTKD5, RAB6D, DDX53, HDGFL3, YRDC, UTRN, NHERF1, KIAA0319L, SIGLEC1, SPIN1, NOS3, PCMT1, MSI1, ST6GALNAC5, RYR3, NKRF, RFX4, POMP, ITPR2, ELOVL4, SLFN13, BGN, TPT1, EHD2, COIL, SLC38A12, MAN1A2, CASD1, SRD5A1, MOXD1, DERL1, TRIQK, ABHD4, BRAT1, LAMP5, AGRN, CHAD, METRN, GBP3, ATP6V1F, KLHL13, ASAP3, DCTN3, RBFOX1, CHST14, CCR10, TPD52, PRKAR1A, ANKRD34C, RPL6, MYO5A, CEP41, BLTP3B, ACADS, TYW1B, CTF1, MEFV, YWHAZ, C10orf88, ZBTB42, HYCC2, MCL1, OR2A42, MEST, C1S, GATD1, GRK3, TRMT5, SLC9A8, SYDE1, VKORC1L1, MACF1, HNRNPD, SPATC1, KCNJ8, TBC1D31, POSTN, KANK2, ZYG11B, SPDYE18, RAB11A, TIPIN, C3orf49, GABRG2, ISG15, TOMM70, SMIM3, RELB, SEMA5A, APOBEC3F, EPM2AIP1, MOV10, HAT1, SEH1L, HSPB7, HRK, SUB1, EPS8L2, PAIP2, KBTBD3, DGKE, SNX3, MAL2, ARHGEF5, PCDH20, ZBTB11, CSRNP2, ATP5PD, MVP, RNF111, ARHGAP20, PJA2, CACNA2D1, DDX31, ZBTB7B, PLCD3, GNAI1, COX6A1, CAMSAP1, METAP1, PNPLA2, REEP1, NEXMIF, GPT2, CSTF1, BHMT, FKBP1A, RGS8, HSPB6, GFI1, ADGRG1, FAM13B, MINAR1, PIEZO1, FAM234A, DRAM1, SHISA9, LRRC8A, NSG2, KANK3, TINAGL1, NBPF26, MRPL30, PREPL, PARP9, GPD2, TMEM170A, KLK10, AFF2, REPS2, STS, TNIP1, RLIM, FNDC3A, TRIM5, TSC22D4, C11orf87, IGF1, IRF9, KEAP1, YPEL5, CXADR, SORBS3, TIAM1, ZCCHC12, COXFA4, COPZ2, FOXL2, EID1, IFITM1, RABGAP1L, MICU3, FEM1B, PJA1, WDR47, AHNAK, NLRC5, FADS2, COBLL1, NEGR1, GSTM2, OPLAH, KCNE4, ADAMTS9, RRAS, LRP12, EMP2, MAPKAPK2, ZNF703, DENND2B, ANO2, USHBP1, RNFT2, LYSMD3, ACVR1C, SRPK2, UBLCP1, ADAM15, PABPC1L2A, ORC5, FAM174B, KCTD4, SCGB2B2, KPNA6, TM2D2, ZNF540, NNAT, TREX1, CARD19, RAB3C, CDH8, EXOC5, JAZF1, HEYL, RBM27, ZFP14, COPS2, UBE2N, APOL1, LRRC75B, PEG3, TCF20, LAMA5, DSTN, ACBD3, TRAPPC3, NKIRAS1, SNX10, EDIL3, SLC52A3, RASL12, IFRD2, MTMR7, PTP4A3, MYOF, ZNF420, CSE1L, KIF2C, EEIG2, DCC, NARS2, GREB1L, NDUFA5, CGNL1, SOWAHC, APPL1, PAK4, LAMA4, SLC6A15, ZBTB7C, ALDH4A1, RC3H2, IPO5, EEF1B2, OCIAD1, TGFB1, IDS, NMNAT2, ADNP, FOXF1, PGRMC1, CADPS, CUL2, ARPC1A, TSLIG3B, RER1, SCAI, SAMD9L, ARHGAP39, PEX10, CHMP5, SCAMP4, DRC2, UBA2, ANAPC10, CEP170, PTPN21, PLPPR5, PARP10, SLC16A14, CGGBP1, SOX13, PPP3CB, RAB8A, PXN, UBQLN1, GRIN2B, RNF6, BHMT2, CASK, STOX2, NAV2, ESAM, OAT, KRAS, NOP56, CYSRT1, MAP2K4, RCC1L, TACR1, CREG2, KLHL42, GPRASP3, PRKACB, IRAK1, FAM184A, SLC38A10, UBTD1, NMI, QPRT, APOL3, BBC3, SHARPIN, CSF1, COL13A1, ZBTB24, LMOD1, CS, ZNF415, ATP6V1B2, UBE2W, TRUB1, TGM2, HERC5, SHOC2, SNX21, XAF1, RGN, LRPPRC, AK5, LEPROTL1, CWC22, BRAF, SLC4A11, PIF1, GNG2, AMN1, UST, MTERF1, NAP1L3, SLC2A4RG, MPC2, ATP5MC3, PAIP1, UBE2V2, PID1, ZNF444, RAB22A, NUP50, TMEM186, ABI3BP, CBLN3, NAPB, TCEAL7, PWWP3B, MBNL2, AP5M1, EIF3B, H4C3, C1QTNF2, HIRIP3, S1PR3, ANXA2, ENOPH1, IFI35, TBXA2R, ST8SIA3, IQCH, GPATCH11, CYS1, PRPS2, MAGEH1, UBQLN3, PNMA8A, CPLX2, RAB6A, ACSL4, LRP10, FBXO39, PRLR, SGIP1, RALGAPB, AASDHPPT, RHPN2, NPAS3, PLEKHH3, LTBR, PLEKHG1, NBEA, TOMM20, YWHAQ, GGT5, SNTA1, ARPC5, BHLHE22, PTBP3, RGMA, ITPRIP

Column: pt4c00479_si_002.xls-Sheet0-Symbol
Genes (1216): ZNF529, CCSAP, TSKU, GLIS2, PABPC1L2A, THAP5, NRIP3, MVP, IRF9, ZNF84, ZMYM2, IL17RC, MSI1, TIGD2, FAM174B, TMEM265, CAMKV, GBP2, SMTNL1, AFAP1L1, UBE2W, NHERF2, PCK1, TTYH1, BEND6, ZNF483, IFI44, RPL15, GATD1, ABCE1, PPP1R14B, DGKB, ANKFY1, OAS2, TCP1, ACTR2, DCAF12L2, TRHR, RGS8, MRGPRF, SLCO4A1, MLC1, PHF6, ETNK1, LRP10, NOD1, RHOV, PRTG, RNF2, ARHGEF5, CPSF6, TRIM44, TCN2, NMNAT2, MEAF6, TOR4A, CHD9, SUB1, GALK2, RBFOX1, CEP41, TNMD, GABRG2, RAB2A, SLC38A12, ZCCHC7, RFX4, QPRT, UBB, TNXB, APOL3, C12orf75, UBTD1, YWHAZ, CCT2, INAFM1, AMD1, IQCH, COIL, EOGT, LEF1, PRKACB, C1S, USP31, CISD2, ZNF91, DNAJB14, PTPN21, NKIRAS1, TJP2, PAK3, CBLL1, PAIP1, NFATC4, PLEKHB2, RABGAP1L, RASGRP1, TIPIN, PTBP3, SOWAHC, HIC1, MSI2, EIF3L, REPS2, PCNP, CYSRT1, FAM167A, H4C3, HDAC2, NSG2, RBM12, ITFG1, XKR8, BLZF1, TCEAL5, TFAM, KRAS, ATP5MJ, ZNF787, PITPNC1, BCL6B, HSF2, C1RL, SCAMP4, TSLIG3B, ITGB4, SYT16, ARPC1A, CBLN3, RIT2, NBEA, DGKE, ZDHHC21, SNRNP27, ATP6V1A, NBPF26, RCC1L, ZNF507, MRPL3, NLRC5, LMF2, CADPS, H2AC25, POLH, SLC16A7, TGFB1, LGI4, XAF1, LONRF2, SCAI, RBFOX2, TCEA3, NFE2L1, UBE2D3, DRC2, CYS1, NDUFA8, OXSM, SRD5A1, SCARA3, NFKBIB, UBA2, TMEM183A, INPPL1, ITGA6, BHMT2, ZBTB42, NECTIN2, LRCH2, MATR3, HOGA1, WASF1, SHE, TRMT10C, ZBTB7C, ADAM33, MAPK7, MYOF, PTEN, KIAA2013, CYCS, CHM, SMO, CA5B, IGFBP7, ICAM2, SAMTOR, RAPGEF5, C1R, ATXN10, ATL1, TCAF1, APPL1, ACADS, ZNF540, ADAM15, SLC4A11, VSTM2A, VASN, BRAT1, CHMP5, EDIL3, TRIM5, ZC3H15, ACTMAP, CALB1, SLC38A10, MOV10, PCDHB11, GLI2, ADNP, ELOC, CCT6A, HLA-C, CAP2, OSGIN1, IGFBP4, RELB, TPD52, POLR2K, ENTPD2, COL1A1, DVL3, RNF213, SLFN12, PCDHGA11, ITPKB, GPR83, MTMR4, PON3, PRLR, HERC5, FAM181A, ELAVL1, CSNK1G3, ADGRD1, KCTD4, SLC19A3, RNF6, RTN4, SLC39A1, NETO1, SEPTIN9, ERBB2, RASL12, JAZF1, ATN1, ANO2, TEAD3, DDAH2, NECAP2, C1orf52, CRB2, CCDC9B, RPL6, CDH8, ST6GALNAC5, AASDHPPT, CCDC27, PIF1, NIBAN2, ABRACL, DNAJA4, HAS1, BMAL2, PSD3, PLEKHA4, PPP1R13L, TRIM56, APOBEC3F, OLA1, KCNJ6, ZSWIM4, TIAM1, TRUB1, SFXN5, ENOPH1, BTRC, CDC42SE2, GATAD2A, TMUB1, FSTL1, ARHGAP39, RAB27B, VSIG10, TFE3, KBTBD6, CXADR, HNRNPD, PJA2, UBE2N, TM2D3, GPT2, EID1, LILRB5, RNF32, ITGBL1, C1QTNF8, PLPPR4, SORBS3, DMXL2, CDK17, PGRMC1, C4A, FGF14, FAM234A, ZNF654, NAV2, PLPPR5, KIF2C, COL6A2, ZBTB24, GPATCH11, SHISA5, PLCD3, CYB5R3, ARMC1, SLC25A46, ANK3, SANBR, RCHY1, CHAD, MLLT11, GBP3, MROH7, KANK2, RGMA, WDR7, TRIM23, SOD3, IFI35, ACSL4, ATP6V1H, H4C12, CHRNA3, SYDE1, SLC6A15, EGFL7, SNX33, COX7A2, CD151, ZDHHC12, TRIM33, HIGD1A, PPP3R1, SLC16A14, PDLIM7, ARPC5, NECAB1, NEGR1, EFNB3, LIF, ACSS1, BEX5, ELOVL4, RAB22A, PDE1A, MRPL30, FBXO39, GALNT13, KLHL9, CDK14, ZNF280B, PTGER3, ZNF415, METAP1, FADS2, ITGA5, KLHL18, VBP1, TOMM20, TINAGL1, DMGDH, SELENON, CEP78, ANO3, EVC, CAVIN1, OCIAD1, ADAMTS9, SCG5, ASAP3, MYO1C, KBTBD3, SLIT2, S100A16, CHGB, HSDL1, ORC5, ABHD4, DDX6, ZDBF2, CTR9, MYO5A, L3MBTL3, HSPB7, NCAPD2, TBC1D9, SHOC2, NAP1L3, ARL14EP, TSC22D4, RNGTT, CSTF1, GREB1, DOCK6, UBE2V2, MTMR6, DDR1, SLC12A4, SLC35F6, TRIM36, FAM184A, RPL7, HSPA12A, CDH13, SRPK2, NSF, EEIG2, FAM169A, HAT1, AP5M1, SMIM7, NBEAL2, GPR12, YWHAH, SLC38A3, IKZF5, ROBO1, PACS1, SMIM13, COL4A3, ATE1, SLC25A40, ZNF444, C4B, RLIG1, TMEM263, UBQLN3, LYSMD3, MYCT1, ATP10A, GPR157, CAND1, ATF2, TMBIM1, PDLIM2, ZNF706, DDX60L, TMEM186, HDAC7, ECE1, RASA4, DERL1, TCF7, KLF17, PRKCI, LAMA5, GPC1, MB21D2, EPHX2, TRIM47, SPHKAP, KLK10, FAH, CHP1, MKKS, GATA2, RBP5, GPRASP3, NMI, UPK3BL1, TGIF2, TAPBP, TPST2, PABPC1L2B, GSDMD, STS, MMP11, HEYL, PPFIA1, CDC42EP3, CPT1A, PHF14, CEP170, RBM27, APC2, DSC1, SYNE2, GABRA3, NBPF9, NKRF, DCC, TCF3, GLRX5, NXPH1, CSRNP3, SMOX, DYNLL1, STK39, ADK, C10orf88, IFI44L, CACUL1, LRRTM2, GREB1L, DES, MEST, RELCH, KCTD16, PPAT, NRIP1, GGT5, ATP1B2, RUFY3, LRRC8A, PNMA8A, FBLIM1, MAN1A2, LANCL1, CCR10, GNB1, MTERF1, OR2A4, FHL3, APOL1, COX6A1, MRPS23, LRRC8C, HSPA8, SPPL2B, ATP5MC3, KPNA6, OXNAD1, ALDH4A1, ROCK1, DOK6, FOXF1, FGFRL1, ARL6IP5, ZNF92, CYP21A2, PXDC1, ITPRIP, ACVR2A, UBE2K, XPR1, DTX3L, SEMA4B, HELZ2, STOX2, GUCY1B1, ABHD6, ARL6, APOE, SNURF, SLC35H1, WWTR1, ZNF395, ACBD3, MATCAP2, G3BP2, HSPB6, YKT6, TNKS, BLTP3B, ZFP14, NAPG, RAB8B, ARMC10, RRAS, DLG2, EPDR1, DYNC1I1, MOXD1, CLDN5, LTBR, WIPF3, IPO7, RAB6D, RBBP5, EIF4A2, RNF111, SLC60A2, HERC6, YWHAB, WDR47, TRIOBP, SLC2A13, GNG2, VCPIP1, CASK, TLL2, SERINC1, RSL24D1, FAM13B, RAB8A, SERAC1, UPB1, DCTN3, PAK4, BAAT, WDR89, IFITM1, MAGEH1, NSMCE3, YWHAG, KANK3, AGRN, C11orf87, IFI6, TIPRL, TM9SF1, AKR7A3, MAPK6, DSTN, VEGFC, EPM2AIP1, PRODH, ATP5MK, ARMCX2, PAFAH1B1, SLC26A5, ZNF420, PPM1E, TSPYL4, FBXW11, NNAT, FASTKD5, CAMTA1, LRRC75B, SPDYE18, GLIPR1, HLA-E, REEP1, USP12, ARL6IP6, FKBP1A, MTSS2, MTHFSD, PIEZO1, CACNA2D1, CNTNAP2, NPTN, LCN12, EEF1B2, TICRR, BEX4, CISD1, BEX1, TRIM32, SYT4, SYNJ1, DNAJC12, PBXIP1, ATP6V1B2, SYNC, CHST14, TCF7L2, TMEM35A, HTR2C, PGRMC2, ATP5MG, LAMC1, TTC5, EXOC6B, USHBP1, PEG3, TRIM14, EIF1B, ISG15, SPAST, USP37, EPCAM, IGSF10, KLHL42, G2E3, MROH5, ARHGAP20, CARD19, SNAP25, SHARPIN, CALM1, SNRPD3, GASK1A, CSF1, GNA12, SMIM3, ACOT7, RAMP3, DEPP1, SLC7A14, NXPH2, KLHL24, UNKL, CPLX2, IRAK1, SEH1L, TBC1D31, WNK3, ZNF223, KEAP1, DDX53, MCL1, MRPL42, INSRR, HAPSTR1, PLEC, NEUROG2, SUMO2, RASA4B, SIRT4, GTPBP10, TSPYL1, TCEAL7, IRAG1, C8orf58, TIMM9, ARR3, PSMB8, NEK6, H4C4, HS6ST2, PPP3CB, PLEKHH3, LEPROTL1, HPCAL4, IL4R, EYA2, HPRT1, MAP2K4, SNTA1, SLC4A10, AFF2, CHST6, EPHA5, TMEM14A, GJD3, H4C5, DDX31, LIN7A, TNIP1, IFRD2, ENTREP1, SLFN13, SNX21, RHBDD3, PXDN, ACVRL1, YPEL5, DACH2, GSKIP, ARAP3, NEFL, EIF3C, APOL6, RGL3, ZDHHC23, AKR1B15, NEUROD1, MX1, OSMR, CTF1, GBP4, BMP7, MMADHC, DNAJC6, TLCD2, KLHL13, YIPF5, SEMA5A, DNAJA2, GAD2, FKBP3, STMN2, MEFV, FAM133A, ETV6, CREG2, MTMR7, SULT1C3, SLC39A6, RAP1GDS1, ITGB5, FEM1B, GPR158, PGAP4, CSRNP2, HAPLN1, PLEKHG2, PARP9, TPT1, COL18A1, PRKAR1A, BLOC1S2, RGL2, PLK2, TREX1, CAB39, TNFRSF10B, ZFAND1, UBE2B, ARHGEF35, PAIP2, RFK, CALN1, SNX3, RC3H2, UCHL1, MAP2, TRAPPC3, S1PR3, PODXL, SGIP1, ZBTB11, RHPN2, HDGFL3, TSPAN13, CRACR2B, PTP4A3, NLGN1, USPL1, BCL11B, RBPMS, TBXA2R, HSPH1, SOX13, UQCRH, TNFSF13, ZNF703, COPZ2, NUDT21, GSTM1, EIF3B, POPDC3, SUMO1, TOGARAM1, NUP58, PEX10, SVIP, RAB13, LIMK2, MAP3K6, TDRD10, ZNF451, SVIL, CUL2, ZNF837, ANKRD50, PTPRO, CYP4F11, CREB1, NHERF1, TAP1, BRAF, MTMR9, ITPR2, UST, PHKG1, RALGAPB, RALGPS2, HYCC2, RAB9B, BEX2, SPHK1, RBM11, ZNF623, GSTM2, TM2D2, MED22, NBAS, PKN3, RRP15, GRK3, AKAP11, LMOD1, MPC2, LMNA, SCARF1, SPNS1, PPP3CC, PEG10, DNM3, SRARP, UTRN, PPP1R9A, SNX10, THAP8, HSP90AB1, YRDC, PTTG1IP, ZFAND3, GPD2, KGD4, DDX60, LAMA4, RANBP6, STAT3, AHNAK, PARP12, PIGK, USP18, ST8SIA3, RPL31, SCGB2B2, ANXA2, SPIN1, NAPB, IFITM3, LRPPRC, SCOC, DENND2B, TP53I13, ATP8A1, UBLCP1, ATP1A3, PODNL1, NAP1L5, XTBD1, SYNM, PROCR, NOP56, EIF1AX, NDST1, AK5, MMD, PFDN4, RYR3, TACR1, NPAS3, COL13A1, NEXMIF, MRPL50, SFTPD, MSH2, CASD1, PGAP1, COPS2, LAMP5, KRR1, SLC9A8, SLC5A6, PARP10, OPA1, METRN, MBNL2, ZNF649, BBC3, AMN1, NARS2, METTL9, HAP1, SELENOI, PARP14, CALM2, PPP2CA, MRPS17, SLC52A3, SHISA9, POMP, HMGCL, GOLIM4, OPLAH, ABI3BP, SRSF7, SAMD9L, DRAM1, CDH23, ROM1, PSORS1C1, PAPPA, NEU3, RARG, UBQLN2, POP1, AIFM2, OR2A42, SCYL2, ZNF101, BATF2, BMERB1, STK32A, PRPS2, PTPRK, GPR180, COXFA4, CSE1L, ANKRD34C, HDAC9, UBXN2B, RAB11B, IGDCC4, MINAR1, ZBTB7B, RPL39, BTBD3, BGN, OR2A1, TRMT5, MBLAC2, SCN2A, ARFGEF3, ADGRG1, UBE2D1, NAPEPLD, PLEKHG1, AGPS, NOS3, C3orf49, IGF1, KCNJ8, POLR1D, MDH1, PCDH20, CDC50A, GUCY1A2, RBMX2, LRRC8B, ZNF385A, TRPC4, PJA1, MORF4L2, RBM38, ESAM, EXOC5, NDRG3, KIAA0319L, SUSD4, SLC8A1, CYFIP2, FNDC3A, CSNK2A1, RASSF4, TGM2, LRIG1, DHX58, NFIC, UBQLN1, COL25A1, DSEL, ZNF304, MAL2, C1QTNF2, SPATC1, FAM181B, RAB3B, EMP2, NALCN, MAPKAPK2, CWC22, HRK, MMRN2, CAMSAP1, ARHGEF17, RAB3C, TNFRSF1A, GRIN2B, BEX3, CHMP6, NUP50, PXN, PCOLCE, UBE2F, ATP1B1, RNF150, ENC1, RGN, AKR1C3, SH3PXD2B, RPGR, ELMOD1, ERBIN, TMEM170A, GNAI1, RNFT2, ARAF, MACO1, EML3, RLIM, MECOM, NCOA7, OAS3, SH3KBP1, RER1, FGFR3, PLXNB2, EPSTI1, EPS8L2, PCMT1, HAUS7, ANAPC10, AKAIN1, SH3BP2, BHMT, B4GALT6, CARTPT, CDH5, IRF7, SP140, ZCCHC12, IGFBPL1, UBR1, LAMB2, POSTN, HIRIP3, CGNL1, TRAPPC6B, CHIC1, APP, EMILIN1, BAG4, ARHGEF26, TRIQK, PREPL, GABRB3, CCDC112, CP, PLEKHH2, ARMH1, SLC51B, IFI27, CA10, PWWP3B, IPO5, AGTRAP, SLITRK4, TOMM70, PAMR1, TCF20, BHLHE22, TRPM4, API5, CS, PLCL2, SLC4A8, RAB6A, ANKRD17, MACF1, TYW1B, PRSS12, PNPLA2, BCAR3, NNMT, VAT1L, RAB11A, OAT, YWHAQ, MYH7, CERT1, BLOC1S6, TMCC1, BCAT1, ZYG11B, KCNE4, IFIH1, NECAP1, HSPA4L, LUZP2, SAMD12, ANXA3, MAPK4, MICU3, GRTP1, GFI1, SERTM1, CCDC7, ATP5PD, VPS29, SIGLEC1, HLA-A, CNOT12, RPL21, KHDRBS1, EFEMP2, EHD2, FAM20B, ASAH2, HNRNPC, C19orf18, WAC, INA, PID1, CGGBP1, NOS1, IFNLR1, EIF4E, ECHDC2, EXOSC3, NDUFA5, RAB34, MEGF6, POU2AF3, ANO8, ITPR3, IDS, SLC30A4, PCDH19, MFGE8, RAD51C, FOXL2, NES, GFM2, LRP12, MZT1, ATP6V1F, COBLL1, VKORC1L1, SLC2A4RG, SULT4A1, TMEM70, ASB7, TMEM169, FBXO28, MSRB3, UBE2QL1, ACVR1C
